Paper: PMC8889141
Gene lists read by software from the paper's tables and supplementary files (Rummagene). Names were converted to human gene symbols, whatever the organism studied; row order is not kept.

Column: mmc2.xlsx-A549-Unnamed_0
Caption: cell finger of A549, H1975, and H1299, respectively, with three cancer fingers in total (**Table S1**)  Table S1. OpenArray Gene Panel, related to Figure 4
Genes (36): ABCG2, AKT1, BMI1, BRCA1, BRCA2, CDH1, CDH2, COL5A2, CTNNB1, DSC2, EGFR, FN1, IGF1R, IGF2R, IGFBP4, ITGA5, ITGAV, ITGB1, NFKB1, NFKB2, NOTCH1, SMAD2, SNAI1, SOX2, TCF3, TCF4, TGFB1, TGFB2, TIMP1, TOP1, TOP2A, TWIST1, VIM, WNT5B, ZEB1, ZEB2

Column: mmc2.xlsx-H1299-Unnamed_0
Caption: cell finger of A549, H1975, and H1299, respectively, with three cancer fingers in total (**Table S1**)  Table S1. OpenArray Gene Panel, related to Figure 4
Genes (42): ABCB1, ABCG2, AKT1, BMI1, BRCA1, BRCA2, CDH2, COL5A2, CTNNB1, CYP1A1, DSC2, EGFR, FN1, IGF1R, IGF2R, IGFBP4, ITGA5, ITGAV, ITGB1, MMP9, NFKB1, NFKB2, NOTCH1, SMAD2, SNAI1, SNAI2, SOX2, SPARC, TCF3, TCF4, TGFB1, TGFB2, TGFB3, TIMP1, TOP1, TOP2A, TWIST1, VCAN, VIM, WNT5B, ZEB1, ZEB2

Column: mmc2.xlsx-H1975-Unnamed_0
Caption: cell finger of A549, H1975, and H1299, respectively, with three cancer fingers in total (**Table S1**)  Table S1. OpenArray Gene Panel, related to Figure 4
Genes (41): ABCB1, ABCG2, AKT1, BMI1, BRCA1, BRCA2, CDH2, COL5A2, CTNNB1, CYP1A1, DSC2, EGFR, FN1, IGF1R, IGF2R, IGFBP4, ITGA5, ITGAV, ITGB1, MMP9, NFKB1, NFKB2, NOTCH1, SMAD2, SNAI1, SNAI2, SOX2, TCF3, TCF4, TGFB1, TGFB2, TGFB3, TIMP1, TOP1, TOP2A, TWIST1, VCAN, VIM, WNT5B, ZEB1, ZEB2
